Source: Rummagene, which extracts columns of genes from supplementary tables. Genes are given as human symbols even where the study used another organism, and not in the table's order.

Genes (57): ACADSB, ACSM3, ARG2, BOLA1, C6orf136, CBR4, CHCHD4, COMT, COQ5, COX7A1, CPT1C, CYP11A1, CYP24A1, DMGDH, DNAJA3, ETHE1, FARS2, FASN, FASTK, GLOD4, GPX1, HAGH, HINT1, HMGCL, LETM2, LIPT1, LYRM4, MACROD1, MCL1, MPV17, MRPL18, MRPL28, MRPS35, MRPS7, MTIF3, NDUFA13, NDUFB6, NDUFC2, NDUFV1, NME6, NSUN4, NT5DC2, NUDT2, PCCA, PGS1, PLD6, PRDX5, PRELID1, RAB24, SARDH, SLC25A18, SLC25A22, SLC25A37, SPRYD4, STYXL1, TRAP1, VARS2
Column: IRNF_A_2532855_SM0324.xlsx-Table_S2-Unnamed_1

Genes (51): AASS, ABAT, ABCB6, AGPAT4, ARF5, ATAD3B, ATPAF1, AURKAIP1, BOK, CARS2, CCDC127, CISD3, COX19, CPT1C, DBI, DLAT, DMGDH, DNAJA3, ELAC2, FAHD1, FHIT, FKBP10, GPT2, HPDL, HSD17B4, HSD17B8, LIG3, MCL1, MMADHC, MRPL16, MRPS18B, MRPS6, MRPS9, MSRB3, NDUFA13, NT5DC3, NUDT5, PCK2, PDE2A, PDK2, PISD, PNKD, SDHA, SDHD, SLC25A1, SLC25A40, SPATA20, SPG7, THEM4, TIMM8B, TRAP1
Column: IRNF_A_2532855_SM0324.xlsx-Table_S3-Unnamed_1

Genes (58): AASS, ABAT, ABCB6, ADM5, AGPAT4, ARF5, ATAD3B, ATPAF1, AURKAIP1, BOK, C2orf76, CARS2, CCDC127, CISD3, COX19, CPT1C, DBF4, DBI, DLAT, DMGDH, DNAJA3, ELAC2, FAHD1, FHIT, FKBP10, GPT2, HPDL, HSD17B4, HSD17B8, LIG3, MCL1, MLLT6, MMADHC, MRPL16, MRPS18B, MRPS6, MRPS9, MSRB3, NDUFA13, NT5DC3, NUDT5, PCK2, PDE2A, PDK2, PISD, PNKD, PPP1R10, SDHA, SDHD, SEC61A2, SLC25A1, SLC25A40, SLC5A3, SPATA20, SPG7, THEM4, TIMM8B, TRAP1
Column: IRNF_A_2532855_SM0324.xlsx-Table_S3-Unnamed_3

Genes (29): CBR4, COX15, COX7A2L, DCAKD, FARS2, FASN, FXN, GATC, HSPE1, IDI1, MDH2, MFF, MRPL36, MRPS30, MRPS35, MTRFR, NDUFB6, NDUFC2, NSUN4, NUDT2, PCCB, PDHB, PDPR, PPIF, QRSL1, SETD9, SFXN1, SLC25A44, STX17
Column: IRNF_A_2532855_SM0324.xlsx-Table_S4-Unnamed_1

Genes (29): AASS, ACOT7, ADCY10, ATP5PD, ATPAF1, CEP89, COQ10B, DBI, DLAT, GPAT2, GPT2, HAGH, LYPLA1, MCL1, MFF, MMUT, MPC2, MRPS22, NDUFB1, NIPSNAP2, PDK1, RIDA, SLC25A44, SPATA20, STOM, THEM4, UQCR10, VDAC1, WARS2
Column: IRNF_A_2532855_SM0324.xlsx-Table_S5-Unnamed_1

Genes (7): BOLA1, COMT, DCXR, HAGH, NUDT2, SDHB, SOD2
Column: IRNF_A_2532855_SM0324.xlsx-Table_S6-Unnamed_1

Paper: PMC12288190
